Paper: PMC9921081
Source: Rummagene, which extracts columns of genes from supplementary tables. Genes are given as human symbols even where the study used another organism, and not in the table's order.

Column: 12967_2023_3943_MOESM1_ESM.xlsx-TableS1-Unnamed_1
Caption: By using GEO2R, we defined |log2(FC)|> **1**  Additional file 1: Table S1. Top 10 genes in network within 27 DEGs ranked by Betweenness method. Table S2. Top 10 genes in network within 58 DEGs ranked by Betweenness method. Table S3. Top 10 genes in network within 96 Hub genes ranked by Betweenness method. Table S4. The 541 IPA pathways identified from the 777 genes in IDC. Table S5. The 80 IPA pathways identified from the 24 genes in SLE
Genes (10): CMPK2, IFI6, IRF7, ISG15, OAS1, OAS2, OAS3, OASL, STAT1, USP18

Column: 12967_2023_3943_MOESM1_ESM.xlsx-TableS2-Unnamed_1
Genes (10): DHX58, IFI44, IFI6, IFIT3, IRF7, MX1, MX2, OAS1, OASL, STAT1

Column: 12967_2023_3943_MOESM1_ESM.xlsx-TableS3-Unnamed_1
Genes (10): FIS1, HAGH, LAP3, MPI, MX1, OASL, RPL8, STAT1, STAT3, TRIM21
